Paper: PMC11787193 (part 5 of 11)
Gene lists read by software from the paper's tables and supplementary files (Rummagene). Names were converted to human gene symbols, whatever the organism studied; row order is not kept.

Column: 441_2024_3933_MOESM1_ESM.xlsx-LVSC_RPSA_C3-Genes
Genes (2363): AAK1, AARS1, AASDH, ABCE1, ABHD11, ABHD17A, ABI1, ACADM, ACAP2, ACAT1, ACBD3, ACBD6, ACER3, ACIN1, ACLY, ACOT9, ACOX1, ACSL4, ACTA2, ACTB, ACTG1, ACTG2, ACTN1, ACTN4, ACTR10, ACTR2, ACTR3, ACYP1, ADAM12, ADAM19, ADAM9, ADGRG6, ADH5, ADI1, ADISSP, ADNP, ADRM1, AEBP1, AEBP2, AFAP1, AFF4, AGFG1, AGPS, AGTR1, AHSA1, AIG1, AIMP1, AK3, AK6, AKAP9, AKIP1, AKR1B1, ALDH1A3, ALDH1L2, ALG5, ALKAL1, ALYREF, AMD1, AMOTL2, ANAPC13, ANAPC15, ANKFY1, ANKHD1, ANKRD1, ANKRD11, ANKRD12, ANKRD13A, ANKRD17, ANKRD28, ANKRD29, ANKRD39, ANLN, ANO6, ANTKMT, ANXA1, ANXA2, ANXA5, ANXA6, ANXA7, AOPEP, AP1M1, AP1S1, AP1S2, AP2B1, AP2M1, AP2S1, AP3B1, AP3D1, AP3S1, APBB3, APC, APH1A, APIP, APLP2, APOOL, APP, APPL1, APRT, ARCN1, AREG, ARF1, ARF4, ARF5, ARF6, ARFGAP3, ARFIP1, ARGLU1, ARHGAP21, ARHGAP29, ARHGAP31, ARHGAP5, ARHGDIA, ARHGEF2, ARID1B, ARID4B, ARID5B, ARL1, ARL3, ARL6IP1, ARL6IP5, ARL8B, ARMC1, ARMC10, ARNT, ARPC1B, ARPC2, ARPC3, ARPC4, ARPC5, ARPC5L, ASCC3, ASH1L, ASNS, ASPDH, ASPH, ASRGL1, ATAD2, ATF4, ATF6, ATF7IP, ATG3, ATL3, ATP13A3, ATP1A1, ATP1B1, ATP2A2, ATP2B1, ATP2B4, ATP5F1A, ATP5F1C, ATP5F1D, ATP5IF1, ATP5MC1, ATP5MC2, ATP5MC3, ATP5ME, ATP5MG, ATP5MK, ATP5PB, ATP5PF, ATP5PO, ATP6AP2, ATP6V0B, ATP6V1C1, ATP6V1D, ATP6V1E1, ATP6V1F, ATP6V1G1, ATRX, ATXN10, ATXN2, ATXN3, AUP1, AURKAIP1, AXL, AZIN1, B2M, BACH1, BAG1, BAZ1A, BBS7, BBX, BCAP29, BCAS4, BCAT1, BCCIP, BCKDK, BCL10, BCL7C, BCLAF1, BDP1, BECN1, BET1, BGN, BICC1, BIN1, BIRC2, BIRC5, BIRC6, BLTP3B, BNIP3, BNIP3L, BOD1L1, BOK, BPNT2, BPTF, BRD2, BRD4, BRD7, BRD9, BRI3, BRWD1, BTBD7, BTF3, BTF3L4, BTG3, BUB3, BUD23, BUD31, BZW1, BZW2, C11orf58, C12orf57, C15orf40, C18orf21, C18orf54, C19orf53, C1QBP, C1QTNF1, C1orf198, C1orf21, C5orf15, C5orf24, C6orf62, C9orf78, CACYBP, CALCOCO2, CALD1, CALM1, CALM3, CALR, CALU, CAMK2D, CAMLG, CAMSAP2, CAMTA2, CANX, CAP1, CAPG, CAPN2, CAPNS1, CAPRIN1, CAPZA1, CAPZA2, CAPZB, CARHSP1, CARS1, CASP3, CAST, CAV2, CAVIN1, CAVIN3, CBFB, CBLB, CBX3, CBX5, CCAR1, CCDC124, CCDC142, CCDC25, CCDC34, CCDC50, CCDC59, CCDC80, CCDC88A, CCDC90B, CCDC93, CCL2, CCM2, CCN1, CCN2, CCNB1, CCNB1IP1, CCNC, CCND1, CCND2, CCND3, CCNG1, CCNI, CCNL1, CCNL2, CCNY, CCNYL1, CCPG1, CCSER2, CCT3, CCT4, CCT5, CCT6A, CCT7, CCT8, CD151, CD164, CD2AP, CD44, CD47, CD63, CD79A, CD81, CD86, CD9, CDC123, CDC20, CDC27, CDC34, CDC37, CDC42, CDC42BPA, CDC42EP3, CDC42EP5, CDC50A, CDC5L, CDCA3, CDH11, CDH2, CDK16, CDK2AP1, CDK4, CDK6, CDK9, CDKN1A, CDKN3, CDV3, CEBPB, CEBPZ, CEMIP, CENPE, CENPF, CENPH, CENPN, CEP170, CEP20, CEP83, CERS2, CETN3, CFAP298-TCP10L, CFAP69, CFAP97, CFDP1, CFL1, CFL2, CGGBP1, CHAC1, CHCHD1, CHCHD4, CHCHD5, CHD1, CHIC2, CHID1, CHLSN, CHMP2A, CHMP4B, CHMP6, CHP1, CHRAC1, CHRDL1, CHSY1, CHTOP, CIAO2B, CIAPIN1, CIB1, CIRSR, CISD2, CISD3, CITED2, CKAP5, CKS2, CLDND1, CLEC11A, CLIC4, CLINT1, CLIP1, CLTA, CLTB, CLTC, CMAS, CMC1, CMPK1, CNBP, CNEP1R1, CNIH1, CNIH4, CNN1, CNN2, CNN3, CNOT4, CNOT7, COL12A1, COL14A1, COL15A1, COL1A1, COL1A2, COL3A1, COL4A2, COL5A1, COL5A2, COL6A1, COL8A1, COLGALT1, COMMD2, COPA, COPB1, COPB2, COPG1, COPS2, COPS3, COPS5, COPS6, COPS8, COPZ1, COPZ2, COQ10B, CORO1C, COX17, COX20, COX4I1, COX5A, COX5B, COX6A1, COX7A2, COX7A2L, COX7B, COX7C, COX8A, COXFA4, CPEB2, CPEB4, CPNE1, CPNE3, CREB3L1, CRIM1, CRK, CRLF1, CRLS1, CRTAP, CRYAB, CS, CSDE1, CSE1L, CSNK1A1, CSNK1D, CSNK2A2, CSRP1, CSRP2, CST3, CSTB, CTBP1, CTDNEP1, CTDSP2, CTH, CTHRC1, CTNNA1, CTNNB1, CTNNBIP1, CTNND1, CTSA, CTSB, CTSD, CTSH, CTSV, CTTN, CUEDC2, CUL1, CUL3, CUTA, CUX1, CWC15, CXXC5, CYB5A, CYB5B, CYBA, CYBRD1, CYC1, CYCS, CYP1B1, CYP20A1, CZIB, DAB2, DAG1, DAPK2, DARS1, DAZAP1, DBI, DBN1, DBNDD2, DBNL, DCAF7, DCBLD2, DCN, DCTN2, DCTN3, DCTN5, DCTN6, DCTPP1, DCUN1D5, DDAH1, DDAH2, DDIT4, DDOST, DDRGK1, DDX1, DDX17, DDX18, DDX21, DDX24, DDX39A, DDX39B, DDX3X, DDX42, DDX46, DDX5, DDX6, DEGS1, DEK, DENND2B, DENR, DERL1, DERL2, DES, DESI2, DHX15, DHX29, DHX36, DHX9, DIABLO, DIAPH2, DIAPH3, DICER1, DIP2B, DIPK1A, DKC1, DKK2, DKK3, DLD, DLGAP4, DLGAP5, DMAC2, DNAJA1, DNAJA2, DNAJB4, DNAJB6, DNAJC1, DNAJC10, DNAJC19, DNAJC2, DNAJC5, DNAJC7, DNAJC8, DNASE1L1, DNMT1, DNTTIP2, DOCK7, DPCD, DPM1, DPM2, DPY19L3, DPY30, DPYSL3, DRAP1, DRG1, DST, DSTN, DTD1, DTYMK, DUSP1, DUT, DYNC1I2, DYNC1LI1, DYNC1LI2, DYNLL1, DYNLL2, DYNLT1, DYNLT3, DYRK2, EBNA1BP2, EBPL, ECHS1, ECI2, ECM1, ECT2, EEA1, EEF1A1, EEF1B2, EEF1D, EEF1G, EEF2, EFEMP2, EFR3A, EHBP1L1, EIF1, EIF1AX, EIF1B, EIF2A, EIF2AK4, EIF2B2, EIF2S2, EIF3A, EIF3B, EIF3D, EIF3E, EIF3F, EIF3G, EIF3H, EIF3I, EIF3J, EIF3L, EIF3M, EIF4A1, EIF4A2, EIF4A3, EIF4B, EIF4E, EIF4E2, EIF4EBP1, EIF4G2, EIF4G3, EIF4H, EIF5B, EIPR1, ELAVL1, ELK3, ELOB, ELOC, ELOVL6, EMC2, EMC3, EMC4, EMC7, EMG1, EMILIN1, EML4, EMP1, EMP3, ENAH, ENC1, ENG, ENO1, ENO3, ENTPD3, ENY2, EP300, EPB41L2, EPN1, EPRS1, EPS15, EPS8, ERBB3, ERBIN, ERG28, ERGIC2, ERGIC3, ERH, ERLEC1, ERP29, ERP44, ESD, ESM1, ESYT1, ESYT2, ETF1, ETFA, ETFDH, ETS1, ETV1, EVI5, EXOC1, EXOC5, EZR, F3, FAABTP, FABP3, FADS3, FAF2, FAM111A, FAM114A1, FAM120A, FAM13C, FAM162A, FAM168B, FAM177A1, FAM204A, FAM32A, FAM3A, FAM3C, FARP1, FBL, FBLIM1, FBLN2, FBN1, FBXO11, FBXO22, FBXO30, FBXO9, FBXW11, FBXW7, FCGRT, FDX1, FER, FERMT1, FERMT2, FEZ2, FH, FHL1, FHL2, FHL3, FIBP, FILIP1L, FKBP10, FKBP14, FKBP2, FKBP3, FKBP4, FKBP7, FKBP8, FKBP9, FLAD1, FLII, FLNA, FLNB, FLNC, FMOD, FN1, FNBP1, FNDC3B, FNTA, FOXP1, FSCN1, FSTL1, FSTL3, FTL, FUBP1, FUNDC2, FUS, FXR1, FYN, FYRD1, FYTTD1, G3BP1, G3BP2, GADD45A, GADD45GIP1, GALK1, GALK2, GALNT1, GANAB, GAPVD1, GARS1, GCC2, GDI2, GET1, GET3, GFUS, GGCX, GGH, GGNBP2, GHITM, GID8, GINM1, GJA1, GJC1, GLG1, GLIPR2, GLMP, GLRX3, GLRX5, GLS, GLUD1, GMNN, GMPS, GNAI1, GNAI2, GNAI3, GNB1, GNB2, GNB4, GNG10, GNPDA1, GNPDA2, GNPNAT1, GNS, GOLGA7, GOLGB1, GOLIM4, GOLM2, GOLT1B, GORASP2, GOT2, GPAA1, GPATCH4, GPCPD1, GPI, GPS1, GPS2, GPX1, GPX4, GPX7, GPX8, GRB10, GRB14, GRB2, GRN, GRSF1, GSK3B, GSN, GSPT1, GSTO1, GTF2B, GTF2E2, GTF2F2, GTF2H3, GTF2H5, GTF2I, GTF3A, GYG1, H2AZ1, H3-3A, HACD1, HACD2, HACD3, HACD4, HADH, HADHA, HADHB, HAND2, HAT1, HAUS2, HBP1, HBS1L, HDAC2, HDGF, HDGFL3, HEBP1, HECTD1, HERPUD1, HEY2, HIF1A, HIGD1A, HIGD2A, HINT1, HK1, HLTF, HM13, HMG20B, HMGB2, HMGN3, HMMR, HNRNPA0, HNRNPA1, HNRNPA2B1, HNRNPD, HNRNPDL, HNRNPH1, HNRNPH3, HNRNPK, HNRNPLL, HNRNPM, HNRNPR, HNRNPU, HNRNPUL1, HOOK3, HP1BP3, HPRT1, HRAS, HSBP1, HSD11B1L, HSD17B10, HSDL2, HSF1, HSP90AB1, HSP90B1, HSPA13, HSPA14, HSPA4, HSPA5, HSPA8, HSPA9, HSPB1, HSPB6, HSPD1, HSPE1, HSPG2, HSPH1, HTRA1, HUS1, HYCC1, HYPK, IAH1, IARS1, IBTK, ID1, ID2, ID3, ID4, IDE, IDH1, IDH2, IDH3A, IDH3G, IER3, IFI30, IFITM3, IFNGR2, IFT20, IGF2BP2, IGFBP2, IGFBP7, IK, IKBIP, IL33R, IL6ST, ILF2, ILF3, ILK, ILKAP, IMMT, IMP3, IMP4, IPO4, IPO5, IPO7, IQGAP1, ISCU, ITGA2B, ITGA5, ITGA8, ITGAV, ITGB1, ITGB1BP1, ITGB3, ITM2B, ITM2C, IVNS1ABP, JADE1, JAG1, JAK1, JARID2, JDP2, JMJD1C, JPT1, KARS1, KCMF1, KCNAB3, KCTD10, KCTD20, KDELR2, KDELR3, KGD4, KHSRP, KIAA0930, KIF11, KIF1B, KIF1C, KIF20B, KIF23, KIF2A, KIF5B, KIFAP3, KIN, KLF10, KLF13, KLF6, KLF7, KLHDC2, KLHL42, KMT2E, KPNA1, KPNA2, KPNA3, KPNA4, KPNB1, KRAS, KRCC1, KRTCAP2, KTN1, LAMA4, LAMB1, LAMC1, LAMP1, LAMP2, LAMTOR1, LAMTOR2, LAMTOR3, LAMTOR5, LAP3, LAPTM4A, LARP1, LARS1, LAS1L, LASP1, LATS2, LENG8, LEPROT, LEPROTL1, LGALS1, LGALS3, LGALSL, LGMN, LHFPL6, LIMA1, LIMCH1, LIMS2, LIN7C, LITAF, LLPH, LMAN1, LMAN2, LMCD1, LMNA, LMOD1, LNPK, LOX, LOXL1, LOXL2, LPGAT1, LPP, LRCH3, LRPAP1, LRPPRC, LRRC42, LRRC59, LRRFIP1, LRRFIP2, LSAMP, LSM14A, LSM2, LSM3, LSM4, LSM6, LSM7, LSM8, LTA4H, LTAP1, LTBP1, LTBP2, LTN1, LUC7L2, LUC7L3, LUM, LUZP1, LXN, LY96, LYAR, LYPLA1, M6PR, MACF1, MACROH2A1, MAD2L1, MAGED1, MAGOH, MAGOHB, MAGT1, MANF, MAP1A, MAP1B, MAP1LC3A, MAP1LC3B, MAP2K2, MAP2K3, MAP4, MAP4K3, MAP4K4, MAP4K5, MAP7D1, MAPK1, MAPK1IP1L, MAPK6, MAPK7, MAPK9, MAPKAP1, MAPRE1, MARCHF5, MARCHF6, MARCHF7, MARCKS, MARS1, MAT2A, MAT2B, MAX, MBD2, MBNL1, MCCC1, MCEE, MCM6, MCRIP1, MCUB, MDH1, MDH2, MEA1, MEAF6, MED1, MED13L, MED31, MED4, MED8, MEF2A, MEMO1, MESD, METAP2, METTL21A, METTL9, MEX3D, MFAP1, MFAP4, MFAP5, MFF, MFGE8, MGAT4A, MGMT, MGP, MGST3, MIB1, MICAL1, MICOS13, MICU2, MIEN1, MIER1, MIF, MISP3, MKKS, MKNK2, MLF2, MMADHC, MMD, MMP2, MMP23B, MOB1A, MOB4, MOCS2, MORF4L1, MORF4L2, MOSMO, MPC2, MPDZ, MPHOSPH8, MRC2, MRPL11, MRPL13, MRPL15, MRPL17, MRPL18, MRPL2, MRPL20, MRPL22, MRPL24, MRPL27, MRPL3, MRPL33, MRPL35, MRPL37, MRPL38, MRPL40, MRPL42, MRPL43, MRPL44, MRPL51, MRPL52, MRPL55, MRPL57, MRPL58, MRPL9, MRPS10, MRPS12, MRPS14, MRPS15, MRPS18B, MRPS18C, MRPS21, MRPS24, MRPS25, MRPS26, MRPS33, MRPS7, MRPS9, MRTO4, MSL3, MSMO1, MSN, MSRB1, MSRB3, MT-ATP6, MT-CO1, MT-CO2, MT-CO3, MT-CYB, MT-ND1, MT-ND2, MT-ND3, MT-ND4, MT-ND5, MT-ND6, MTAP, MTCH1, MTDH, MTERF3, MTHFD2, MTURN, MVB12A, MVP, MYBL1, MYBL2, MYC, MYCBP2, MYDGF, MYH11, MYL12A, MYL6, MYL9, MYLK, MYO10, MYO1C, MYO1D, MYO1E, MYO5A, MYOF, MZT1, NAA15, NAA20, NAA50, NANS, NAP1L1, NAP1L4, NAPG, NARS1, NASP, NAV3, NAXE, NCAM1, NCAPG, NCBP2, NCK1, NCKAP1, NCOA4, NDFIP1, NDFIP2, NDUFA10, NDUFA11, NDUFA13, NDUFA2, NDUFA5, NDUFA8, NDUFA9, NDUFAB1, NDUFB10, NDUFB11, NDUFB2, NDUFB3, NDUFB4, NDUFB6, NDUFB7, NDUFB8, NDUFB9, NDUFC2, NDUFS2, NDUFS3, NDUFS4, NDUFS5, NDUFV1, NDUFV2, NECTIN3, NEDD1, NEDD8, NEK7, NELFE, NEMF, NENF, NES, NET1, NEXN, NFE2L1, NFE2L2, NFIC, NFKBIB, NFU1, NIBAN1, NID1, NID2, NIFK, NIN, NIPA2, NIPBL, NIPSNAP2, NIPSNAP3A, NME1, NME2, NOL4L, NOL7, NOLC1, NONO, NOP10, NOP56, NOP58, NOTCH2, NOVA1, NPC2, NPEPPS, NPM1, NPM3, NPTN, NR3C1, NRAS, NRBP1, NREP, NSA2, NSMCE1, NSUN2, NT5C, NT5DC2, NTAN1, NTMT1, NUAK1, NUCKS1, NUCLEOLIN, NUDC, NUDT21, NUDT3, NUF2, NUFIP2, NUP50, NUPR1, NUTF2, OAZ1, OAZ2, ODC1, OLA1, OLFML3, OPTN, OSBPL8, OSBPL9, OSTC, OSTF1, OSTM1, OTUB1, OXA1L, OXR1, P3H1, P4HA1, P4HA2, P4HB, PABPC4, PABPN1, PAFAH1B1, PAFAH1B2, PAIP1, PAIP2, PAK1IP1, PAK2, PALLD, PALM2AKAP2, PAM16, PAPOLA, PAPSS1, PAPSS2, PARK7, PARP1, PARP8, PARVA, PAWR, PBDC1, PBK, PBRM1, PCBP1, PCBP2, PCDH18, PCGF3, PCGF5, PCLAF, PCM1, PCMT1, PCNA, PCNP, PCOLCE, PCSK1N, PCYOX1, PCYT1A, PDAP1, PDCD10, PDCD5, PDCD6, PDE5A, PDGFA, PDHA1, PDHB, PDIA3, PDIA4, PDIA6, PDLIM5, PDLIM7, PDPK1, PDS5A, PEA15, PEDS1, PEF1, PEG10, PELO, PFDN1, PFDN2, PFDN4, PFDN6, PFN1, PFN2, PGAM1, PGAM5, PGK1, PGLS, PGP, PGRMC1, PHAX, PHB1, PHC2, PHF11, PHF20L1, PHF3, PHF5A, PHF6, PHGDH, PHLDA2, PHLDB1, PHLDB2, PHTF2, PI4K2B, PICALM, PID1, PIGC, PIM1, PIN1, PIP4K2A, PITHD1, PITPNB, PJA2, PKD2, PKDCC, PKIA, PKN2, PLA2G4A, PLAU, PLCB1, PLEC, PLEKHA3, PLGRKT, PLIN2, PLK1, PLK4, PLOD2, PLOD3, PLP2, PLPP1, PLS3, PLSCR3, PMEPA1, PMPCB, PNISR, PNN, PNO1, PNRC1, PNRC2, POLB, POLDIP2, POLE4, POLR1D, POLR1F, POLR2D, POLR2E, POLR2F, POLR2G, POLR2I, POLR3D, POMP, PON2, POP7, POSTN, PPA1, PPHLN1, PPIB, PPIC, PPIG, PPOX, PPP1CA, PPP1CB, PPP1CC, PPP1R12A, PPP1R14B, PPP1R18, PPP1R21, PPP1R35, PPP2CA, PPP2CB, PPP2R1A, PPP2R1B, PPP2R2A, PPP2R3C, PPP2R5E, PPP3CA, PPP3CB, PPP4C, PPP4R2, PPP4R3A, PPP4R3B, PPP6C, PRC1, PRDX1, PRDX2, PRDX3, PRDX4, PRDX5, PRELP, PRKAG2, PRKAR1A, PRKAR2A, PRKCI, PRKCSH, PRMT1, PRNP, PROS1, PRP4K, PRPF40A, PRPF6, PRPS1, PRR13, PRRC1, PRRC2A, PRRC2C, PRRX1, PRRX2, PRTFDC1, PRXL2A, PSAP, PSAT1, PSIP1, PSMA1, PSMA3, PSMA4, PSMA5, PSMA6, PSMA7, PSMB1, PSMB2, PSMB3, PSMB4, PSMB7, PSMC1, PSMC2, PSMC3, PSMC4, PSMC5, PSMC6, PSMD1, PSMD12, PSMD13, PSMD14, PSMD2, PSMD3, PSMD4, PSMD7, PSMD8, PSME2, PSME3, PSMG4, PSPC1, PSPH, PTBP1, PTBP3, PTGES, PTGES3, PTGS2, PTP4A1, PTP4A2, PTPA, PTPN11, PTPN12, PTPN13, PTPRF, PTTG1IP, PUF60, PUM1, PUM2, PWP1, PXDN, PXK, PYCR1, PYGL, QDPR, QKI, QRICH1, QSER1, R3HDM1, RAB10, RAB11A, RAB11B, RAB18, RAB1A, RAB1B, RAB34, RAB5A, RAB5C, RAB6A, RAB7A, RABAC1, RABEP1, RAC1, RAC3, RACGAP1, RACK1, RAD21, RAD23A, RAD23B, RAI14, RALA, RALBP1, RALY, RAMP1, RANBP1, RANBP2, RAP1A, RAP1B, RAP1GDS1, RARRES2, RARS1, RASA1, RASAL2, RASSF1, RASSF8, RB1CC1, RBBP7, RBFOX2, RBM14, RBM17, RBM18, RBM25, RBM26, RBM39, RBM42, RBM5, RBM8A, RBMS1, RBMS3, RBMX, RBPJ, RBPMS, RBSN, RBX1, RCAN1, RCAN2, RCC2, RCN2, RDX, REEP3, REEP5, RER1, REX1BD, REXO2, RFC1, RFC2, RFESD, RFK, RFNG, RFXANK, RHEB, RHOA, RHOBTB3, RHOD, RHOQ, RHOU, RIDA, RIOK3, RLBP1, RND3, RNF10, RNF11, RNF13, RNF146, RNF181, RNF19A, RNF7, RNFT1, RNH1, RNMT, RNPEP, RNPS1, ROBO1, ROCK1, ROCK2, ROMO1, RP9, RPA2, RPA3, RPL10, RPL11, RPL15, RPL17-C18orf32, RPL18, RPL18A, RPL19, RPL21, RPL22, RPL22L1, RPL23, RPL24, RPL26, RPL26L1, RPL27, RPL27A, RPL28, RPL29, RPL3, RPL30, RPL31, RPL32, RPL34, RPL35, RPL36A-HNRNPH2, RPL36AL, RPL37, RPL37A, RPL38, RPL39, RPL4, RPL5, RPL6, RPL7, RPL7L1, RPL8, RPLP0, RPLP2, RPN1, RPN2, RPS11, RPS12, RPS13, RPS15, RPS16, RPS17, RPS18, RPS2, RPS20, RPS21, RPS23, RPS25, RPS27A, RPS28, RPS3A, RPS4X, RPS5, RPS6, RPS8, RPS9, RPSA, RRAGC, RRAS, RRBP1, RRP15, RRP8, RSF1, RSL1D1, RSL24D1, RSRC1, RSRC2, RSU1, RTCB, RTF1, RTN4, RTRAF, RUVBL1, RWDD1, RWDD4, RYK, S100A10, S100A11, S100A2, S100A4, S100A6, SACS, SAE1, SAFB, SAMD4A, SAMM50, SAP18, SAR1A, SAR1B, SARAF, SARS1, SASH1, SAT1, SBDS, SCAF11, SCAMP1, SCAMP3, SCAND1, SCARB2, SCOC, SCP2, SDAD1, SDC2, SDCBP, SDF2, SDF4, SDHB, SDHC, SDHD, SEC11A, SEC11C, SEC13, SEC22B, SEC23A, SEC24D, SEC31A, SEC61A1, SEC61B, SEC61G, SEC62, SEC63, SEL1L, SELENOF, SELENOH, SELENOM, SELENOS, SELENOT, SELENOW, SEMA3C, SENP6, SEPTIN10, SEPTIN11, SEPTIN2, SEPTIN7, SEPTIN8, SEPTIN9, SERBP1, SERF2, SERINC1, SERINC3, SERP1, SERPINB6, SERPINE1, SERPINE2, SERPINH1, SERTAD3, SETD2, SF3A3, SF3B1, SF3B2, SF3B6, SFPQ, SFRP2, SFT2D1, SGCE, SGO2, SH3BGR, SH3BGRL3, SH3GLB1, SH3PXD2A, SHC1, SHCBP1, SHISA4, SHMT2, SHOC2, SHOX2, SINHCAF, SKA2, SKIC3, SKIC8, SKIL, SKP1, SLC10A3, SLC1A5, SLC20A1, SLC25A1, SLC25A17, SLC25A24, SLC25A3, SLC25A4, SLC25A5, SLC30A7, SLC30A9, SLC35B1, SLC38A2, SLC38A5, SLC3A2, SLC71A2, SLC7A5, SLIRP, SLK, SLMAP, SMAD5, SMAD7, SMAD9, SMAP1, SMAP2, SMARCA4, SMARCA5, SMARCB1, SMARCC1, SMARCD3, SMARCE1, SMC1A, SMC2, SMC3, SMC4, SMC6, SMCHD1, SMDT1, SMIM14, SMIM15, SMIM19, SMIM7, SMNDC1, SMS, SMTN, SMURF2, SNAI2, SNAP23, SND1, SNF8, SNRNP200, SNRNP25, SNRNP70, SNRPA1, SNRPB2, SNRPC, SNRPD1, SNRPD2, SNRPE, SNRPF, SNTB2, SNU13, SNW1, SNX14, SNX17, SNX18, SNX2, SNX3, SNX4, SNX6, SNX9, SOD1, SOD3, SON, SORT1, SPAG8, SPAG9, SPARC, SPATS2L, SPC24, SPCS1, SPCS2, SPCS3, SPG21, SPON2, SPPL2A, SPRED1, SPTAN1, SPTBN1, SQSTM1, SRGAP1, SRI, SRM, SRP14, SRP19, SRP72, SRP9, SRPK1, SRPRA, SRRM1, SRRM2, SRSF1, SRSF10, SRSF11, SRSF3, SRSF4, SRSF6, SRSF7, SRXN1, SS18L2, SSB, SSBP1, SSPN, SSR1, SSR2, SSR3, SSR4, SSRP1, SST, ST13, ST6GALNAC4, ST8SIA1, STAG2, STAM2, STAU1, STK17A, STK25, STK38L, STOM, STOML2, STPG4, STRAP, STRN3, STT3B, STUB1, STX12, STX8, SUCLA2, SUCLG1, SUCLG2, SUGT1, SUMF1, SUMO1, SUMO2, SUPT16H, SUPT3H, SUPT4H1, SURF4, SUZ12, SWI5, SYAP1, SYNCRIP, SYNE2, SYPL1, SYS1, SZRD1, TAB2, TAF10, TAF12, TAF13, TAF1D, TAF9, TAGLN, TALDO1, TARS1, TASOR, TATDN1, TAX1BP1, TAX1BP3, TBC1D20, TBCA, TBCB, TCEA1, TCEA3, TCERG1, TCF12, TCF25, TCP1, TEAD1, TERF2IP, TEX30, TFDP1, TFG, TGFB2, TGFB3, TGFBR2, TGIF1, TGIF2-RAB5IF, THBS1, THBS2, THOC2, THOC7, THRAP3, THUMPD1, THYN1, TIA1, TIAL1, TIMM10, TIMM17A, TIMM17B, TIMM50, TIMM8B, TIMP1, TIPRL, TJP1, TK1, TKT, TLE1, TLE4, TLE5, TLK1, TLN1, TLNRD1, TM2D1, TM2D2, TM4SF1, TM9SF2, TM9SF3, TMA7, TMBIM6, TMCO1, TMED10, TMED3, TMED4, TMED5, TMED7, TMEM101, TMEM106B, TMEM106C, TMEM11, TMEM123, TMEM126A, TMEM126B, TMEM129, TMEM131, TMEM147, TMEM14A, TMEM160, TMEM165, TMEM184C, TMEM200A, TMEM208, TMEM214, TMEM223, TMEM229A, TMEM248, TMEM263, TMEM41B, TMEM45A, TMEM47, TMEM50A, TMEM50B, TMEM59, TMEM60, TMEM65, TMEM70, TMEM98, TMEM9B, TMOD3, TMSB10, TMSB4X, TMX1, TNC, TNIP1, TNPO1, TNPO3, TNS1, TOB2, TOMM20, TOMM40, TOMM7, TOMM70, TOP1, TOP2A, TOP2B, TOPBP1, TOPORS, TOR1A, TOR1AIP2, TPD52L2, TPI1, TPK1, TPM1, TPM3, TPM4, TPP1, TPR, TPRG1L, TPT1, TPX2, TRA2B, TRAM1, TRAPPC3, TRAPPC4, TRAPPC5, TRIM28, TRIO, TRIP11, TRIP12, TRIP6, TRIR, TRMT112, TSKU, TSLIG3A, TSPAN3, TSPAN31, TSPAN6, TSPO, TSR3, TTC14, TTC3, TTLL12, TTLL7, TUBA1B, TUBB, TUBB2B, TUBB6, TUBG1, TUFM, TUSC3, TWF1, TXNDC15, TXNDC17, TXNDC5, TXNDC9, TXNL1, TXNL4A, TXNRD1, U2SURP, UACA, UAP1, UBA1, UBALD2, UBAP2, UBAP2L, UBB, UBC, UBE2A, UBE2B, UBE2C, UBE2D2, UBE2D3, UBE2H, UBE2J1, UBE2K, UBE2M, UBE2NL, UBE2Q1, UBE2R2, UBE2S, UBE2T, UBE2V1, UBE2W, UBE3A, UBL5, UBQLN1, UBR5, UBXN1, UBXN2A, UBXN4, UCHL1, UCHL3, UCHL5, UFC1, UFD1, UFL1, UGDH, UGP2, UNC50, UQCC3, UQCR10, UQCRC1, UQCRC2, UQCRFS1, UQCRQ, URM1, UROD, USO1, USP1, USP14, USP16, USP25, USP47, USP53, USP7, USP8, USP9X, UTP11, UTP6, UTRN, VAMP5, VAPA, VAPB, VASN, VASP, VAT1, VBP1, VCAN, VCL, VCP, VDAC1, VDAC2, VDAC3, VEGFC, VEZF1, VGLL3, VIM, VKORC1, VKORC1L1, VLDLR, VMP1, VPS25, VPS26A, VPS28, VPS29, VPS35, VPS36, VPS37A, VPS4B, VSTM4, VTI1B, WAC, WAPL, WARS1, WASF2, WASHC3, WASHC4, WASL, WBP4, WDR1, WDR12, WDR45, WDR5, WDR82, WDR83OS, WFDC1, WNT5B, WSB1, WTAP, WWP1, WWTR1, XBP1, XPO1, XPO4, XPO5, XPOT, XRN2, XTBD1, YAF2, YAP1, YARS1, YBX1, YBX3, YIF1A, YIPF3, YIPF4, YIPF5, YKT6, YPEL2, YTHDC1, YTHDF2, YWHAB, YWHAH, YWHAQ, YWHAZ, YY1, ZC2HC1A, ZC3H13, ZC3H14, ZC3H15, ZCCHC17, ZCRB1, ZDHHC20, ZEB2, ZFAND5, ZFAND6, ZFP36L1, ZFP36L2, ZFR, ZMAT3, ZMYND11, ZNF106, ZNF511, ZNF512B, ZNF532, ZNF638, ZNF644, ZNHIT1, ZNHIT6, ZPR1, ZRANB2, ZYX
